Paper: PMC11278183
Source: Rummagene, which extracts columns of genes from supplementary tables. Genes are given as human symbols even where the study used another organism, and not in the table's order.

Column: life-14-00883.nxml-Table_3-Symbol
Genes (10): MYH2, KIAA0825, DCHS2, CHERP, CORO1A, NEMP2, ZNF510, OMG, ITPR2, ZNF814

Column: life-14-00883.nxml-Table_4-Symbol
Genes (9): GPSM1, PLXNB3, KIF1B, ALDH2, TKFC, RNMT, ADGRB3, DPP4, AGO1
